Paper: PMC4517491 (part 1 of 2)
Source: Rummagene, which extracts columns of genes from supplementary tables. Genes are given as human symbols even where the study used another organism, and not in the table's order.

Column: 13148_2015_112_MOESM3_ESM.xlsx-Suppl_Table_Venn_subgroups-Unnamed_1
Genes (11): APOB HP MGMT CLEC4C KCNQ1 LEP PRB3 HIVEP3 CYP2E1 TP53I3 H1-0

Column: 13148_2015_112_MOESM3_ESM.xlsx-Suppl_Table_Venn_subgroups-Unnamed_3
Genes (19): MRPL28 DLK1 MEST ZNF541 S100P LGALSL NPR2 DHODH PSMD5 FFAR3 CACYBP LYPD3 DYRK4 KCNA6 CTSG VSTM1 SACK1A LRG1 CD226

Column: 13148_2015_112_MOESM3_ESM.xlsx-Suppl_Table_Venn_subgroups-Unnamed_4
Genes (9): AVPR2 NAA10 KCND1 CHM ATG4A XPNPEP2 CFP BMX WAS

Column: 13148_2015_112_MOESM3_ESM.xlsx-Suppl_Table_Venn_subgroups-Unnamed_5
Genes (5): FGF7 BAG6 DEFA1 LTA4H SLC67A1

Column: 13148_2015_112_MOESM3_ESM.xlsx-Suppl_Table_Venn_subgroups-Unnamed_7
Genes (5): SYNC C6orf47 WT1 DEFB123 ZNF581

Column: 13148_2015_112_MOESM3_ESM.xlsx-Suppl_Table_Venn_subgroups-Unnamed_9
Genes (7): RPF2 FLVCR2 GPANK1 PIWIL1 LRRC17 PF4 OR2L13

Column: 13148_2015_112_MOESM3_ESM.xlsx-Suppl_Table_Venn_subgroups-Unnamed_10; 13148_2015_112_MOESM4_ESM.xlsx-Summary_Table_one_to_one_comp-Unnamed_46
Genes (12): IDH3G IGSF1 HSD17B10 ARHGAP4 EFNB1 UBE2A SCML1 AR CXorf38 CDKL5 ALG13 G6PD

Column: 13148_2015_112_MOESM3_ESM.xlsx-Suppl_Table_Venn_subgroups-Unnamed_11
Genes (340): FYB1 ATP6V0A4 LTA LCN2 ARID3A MYL9 SLC23A1 DDX43 OR10H3 GLRX2 LAIR1 FMOD LYAR EPHA2 GHDC SLC7A8 ACY3 CSF3R ALOX12 ZNF48 CBFA2T3 IFNGR2 XYLB DEFB1 GRAP2 MS4A1 DOK3 BRCA2 LGALS4 SIGLEC9 H2BC12L NAV1 SPAG4 ANKRD13C LTBR SRRT LRP8 VENTX CDSN CYP7B1 TRIP13 DOP1B MST1 GPR25 RABGEF1 CEBPE ICOS CCIN KLF1 BRD4 KCNA3 CIZ1 H4C13 EPHA3 MARCHF1 IL21R RPUSD3 EVL ZNF562 DDAH1 DYDC1 PAXX GCSAML FERMT3 VTN BSN GRB7 SGK2 TREM2 MARCO LDHC KRT72 MAN2A2 SFTPD CALML4 CD59 KLC1 EGFL7 RSPH6A PRF1 BOLL TATDN1 RNPS1 RPL31 H2AC14 CDH5 GDF15 EPCAM ZFYVE19 FBXL5 AMDHD1 STARD6 GPLD1 DNAH3 HCAR1 HCAR3 P2RY13 TRIP6 TMEM102 TSPYL5 CFAP68 GATAD2B GPR183 ARMC2 SRD5A1 BCL9L LDHAL6A EMILIN1 HTRA4 EPN3 GPR84 LAX1 GPR21 SEC31B RPS6KA1 CPM PC CDK14 LY86 ABTB1 CD1D SH3BP2 LCE3A ZNF124 SNORC CALCA SLC45A1 GABRR1 IPCEF1 MCMDC2 APOA4 ADTRP LRRN4 SKAP1 SLC11A1 CEACAM3 IFITM3 PABPN1 PARVG MRPS18C MPO TNFRSF9 ST6GALNAC1 GP5 CLEC12A P2RY2 TSPAN16 CLCA2 GNPDA1 SOD3 GPR171 PRR3 SLC22A3 FAR2 HLA-DQB2 F2RL2 B4GALT2 GNS SP140 GALNT3 SIT1 APBA2 IL27 TIGD2 ENTPD1 FCGRT AVP DUSP2 EDAR IL19 MKNK2 CST9L BTN1A1 P2RY12 CD52 S100A9 SLC75A1 PREX1 CASP6 NLRP3 ISOC2 NPFFR2 OR10A4 ESRP2 MACROH2A1 RUNX3 CSTA MAT1A ITK CACNG4 S1PR3 TXK RNASE3 SERPINF1 LPAR5 MPST ZNF266 ECRG4 ACP3 FCN1 RPS6KC1 KLHDC7B AVIL F12 ADGRG3 FUT3 CLPS ZNF22 NOL3 NDUFS2 TRIM69 ABHD16B LLGL2 DRC7 HSPBP1 PTPA PILRA PTPRJ FCGR2A CLEC2D XAF1 AIF1 BTBD6 ATP6V1E2 GSG1 LAIR2 TFAP2E LY9 EPAS1 POU3F1 STMN1 SPI1 CYP27B1 ELOVL3 STK31 FAM174C SACK1F SLC19A1 RALGPS2 ZFP41 ZNF710 CAMP ART3 CD7 ZNF454 HCAR2 SLC22A12 SERPINA1 FOLR3 HSD17B14 PHB2 RNF14 BCL2 GNGT2 PNPLA2 AQP9 PLCB2 LCK QRFP POU2AF1 TYROBP SH3BP5 SLC37A1 FASLG MS4A6A AZU1 CLEC5A NR1I2 NCOR2 LCA5L FUT7 SLPI TIGD5 P2RX1 ELANE PRTN3 POR C3orf18 PDE3B CIDEB CLEC9A BABAM2 KLK8 MERTK CLIC1 INPP5D ASGR2 SLC26A8 SLC43A3 RETN FXYD1 CD4 MAP3K14 HIPK3 SIGLEC5 PMEPA1 CD22 TNFRSF19 ACYP2 MIA2 LPO CA6 TRIM16 IER2 HPS4 SERPINB10 AGXT H3C6 TRPM6 IGK KCTD12 VWCE SULT1C2 NFE2 CCL26 CEACAM6 LMO2 SERGEF CBX7 ZNF169 HK2 VAMP5 DNTT SLC44A2 FCGR3B HAL NKG7 GLT1D1 C5AR2 LYZ LRPAP1 TNFSF13B CALD1 MRGPRX3 CD244 CTIF SCMH1 ZNF696 RAC3 KCNE1

Column: 13148_2015_112_MOESM3_ESM.xlsx-Suppl_Table_Venn_subgroups-Unnamed_12
Genes (8): RTL3 NOX1 RBBP7 ITGB1BP2 NLGN3 SSR4 CLDN2 TLR8

Column: 13148_2015_112_MOESM3_ESM.xlsx-Suppl_Table_Venn_subgroups-Unnamed_13
Genes (22): GNAS SLC9A2 PDE9A CRMP1 FIGNL1 CD300C LAPTM5 SLC6A4 TNNI3 CSGALNACT1 CDC42BPA PSG4 EVC2 OSCAR TRPC3 ABLIM1 PPM1A SEPTIN9 ZNF7 SDS ESR1 MSH5

Column: 13148_2015_112_MOESM3_ESM.xlsx-Suppl_Table_Venn_subgroups-Unnamed_17
Genes (21): CTBP1 SMPD3 PPP4R2 GLUD1 SYT3 SEMA3B PRSS41 RFTN2 HNRNPF TLE1 NUS1 HMGN1 EIF2B3 CCDC177 SYCP1 UHMK1 BHMT2 TTR RUNX2 LRRC2 PRSS2

Column: 13148_2015_112_MOESM3_ESM.xlsx-Suppl_Table_Venn_subgroups-Unnamed_18
Genes (311): SLC7A3 ARAF GNL3L NKAP MID1IP1 CCNQ PCYT1B XAGE3 STARD8 MAGED1 KIF4A MAOA ARX UTP14A WDR13 FGD1 TLR7 TMSB4X AIFM1 MMGT1 TCEAL8 UBL4A RPL36A UXT ARMCX2 WDR45 BGN MAGEE1 EDA ELK1 DKC1 SH3KBP1 CLIC2 BRCC3 ZNF280C PDHA1 ARMCX4 GPC3 SMS FTSJ1 TSC22D3 PHKA1 FMR1 ARMCX5 ARMCX3 RBMX2 LAMP2 TASL BCOR TAF1 CNGA2 NXF2 GPR101 FUNDC2 SH3BGRL MTCP1 EMD CENPI PBDC1 GPRASP1 LANCL3 ATP1B4 BRWD3 ZDHHC15 MED12 FOXO4 CUL4B FAM9C PDZD4 YIPF6 GPC4 UPF3B ZCCHC12 GJB1 MAMLD1 MSL3 DNAAF6 ZNF711 GPRASP3 HDAC8 TRPC5 SLITRK2 CD99L2 SCML2 NAP1L2 P2RY4 MAGEB6 WWC3 NDUFB11 ARR3 FAM50A PAK3 RBMX CHST7 DLG3 ZNF449 IRAK1 TRO HDAC6 HTATSF1 KLF8 ARMCX6 NHS HMGN5 RAB39B BEX1 PLAC1 MBTPS2 SNX12 MAGEB2 PRDX4 IRS4 TFE3 RPL10 RAI2 WDR44 MTMR1 LONRF3 SUV39H1 POLA1 MCTS1 PGRMC1 ASB12 SLC16A2 GABRQ ARHGEF9 MOSPD2 DGAT2L6 FLNA L1CAM SRPX RLIM USP11 SLC25A14 FRMPD4 SYP PLXNA3 MSN SLC10A3 CLCN4 AMOT ABCD1 PQBP1 MAGEE2 GLUD2 ARMCX1 ZXDA SRPK3 CAPN6 AFF2 SLITRK4 RRAGB GRIA3 DNASE1L1 ITM2A PRICKLE3 GSPT2 MAGED4 NR0B1 CYSLTR1 CSTF2 ZMYM3 PCSK1N NONO ZBTB33 ZC4H2 MORF4L2 TMEM35A TSPAN7 EGFL6 ATP7A NKRF PHF8 GLA PGK1 GAB3 IGBP1 EOLA1 MECP2 MAGED2 MOSPD1 IL13RA1 ITIH6 PAGE2 ATP6AP2 PHKA2 DYNLT3 STEEP1 VBP1 ABCB7 REPS2 KRABD4 FAM156A PIN4 CASK BEX2 JADE3 KCNE5 IDS SYTL4 DACH2 ZNF41 TBX22 PIGA RTL8C CDX4 AMMECR1 MAGEH1 BMP15 OPHN1 SLC9A6 CCDC22 SRPX2 SYN1 TIMM8A C1GALT1C1 RBM10 XIAP SSX5 XK CHRDL1 RAB9B GPRASP2 LHFPL1 RPS6KA6 HMGB3 RPS6KA3 PHF6 ARHGAP6 MAGEA8 FHL1 ZIC3 LAS1L PORCN KLHL34 HPRT1 RBM3 SMARCA1 GUCY2F TCEAL1 TAB3 OTUD5 MPP1 SLC9A7 GK XKRX ATRX USP51 NDUFA1 SLC35A2 ELF4 DRP2 PSMD10 ESX1 APEX2 GABRA3 ENOX2 TMEM255A F8A1 RPGR OTC TCEAL2 FAM3A PNCK RAB33A RP2 TSPYL2 LDOC1 TRMT2B PFKFB1 GPR173 BCORL1 ACSL4 RPL39 IL13RA2 CETN2 LAGE3 COX7B EBP EOLA2 BEX3 MTM1 ATP6AP1 FAM120C SASH3 RAP2C TNMD MTMR8 OCRL PLP2 STAG2 WNK3 SOX3 PDK3 ZCCHC13 TMLHE UPRT BCAP31 PIM2 IL1RAPL2 GABRE IL1RAPL1 PRPS2 CNKSR2 PRAF2 TMEM185A UBQLN2 TMEM47 ERAS MID2 CDK16

Column: 13148_2015_112_MOESM3_ESM.xlsx-Suppl_Table_Venn_subgroups-Unnamed_19
Genes (9): NPPB TACSTD2 TXNRD2 COL18A1 TP53TG3 DDX4 OLFML2A LCLAT1 PIK3CB

Column: 13148_2015_112_MOESM3_ESM.xlsx-Suppl_Table_Venn_subgroups-Unnamed_21
Genes (14): PGAM2 ATP13A4 CHFR WHR1 SLC16A8 MYH2 LIN28A TRIM55 ALPG HERC2 CYP4Z1 DEXI SNRPN CDH3

Column: 13148_2015_112_MOESM3_ESM.xlsx-Suppl_Table_Venn_subgroups-Unnamed_23
Genes (279): ARPC2 PCDH12 NUCB1 MBD4 SIGLEC12 LIF TAS2R13 BTBD2 TCP10L MMP19 CLDN15 TMEM147 RNASE11 NANP ITGB7 INHBE LRRFIP1 CD79A CYP4F3 ANK1 TMC4 LRP3 TTLL3 NPDC1 RIPOR1 CDKN1C CCL1 LDB1 CLEC4A IL3 USE1 CD302 ANGPTL5 PHF20 SLC13A3 PRDM2 TPM2 SLC38A4 SNX9 PADI4 CRTAM HHIP NLGN2 SLC25A15 SLC24A4 PPP1CC LTC4S ALDH3B1 PLA2G1B CCDC106 DDOST RUSC2 DTL LGTN CDCP1 SCNN1A TREM1 IFT22 RIT2 UBASH3A LTB4R HYAL2 FBXO44 CERS3 RNF25 CKMT2 GSTP1 INSR TRIM21 IGSF9 CAB39 LGALS7 TBC1D1 ALDH3A1 CD300LF HMOX2 LPAR2 IL2RA HTR3D NSMCE1 CRAMP1 CTSZ NOD2 TMEM59 ADORA1 ALDH8A1 BTG3 ZFTRAF1 SCHIP1 FGD2 PRKG2 IL1R2 FCGR1A TFR2 OXT CD9 RNASE2 SLC52A2 RAG2 LOXL1 IL7R CDK2 FGD4 LST1 SLC7A7 FAIM CHI3L1 PHYHIP FAXDC2 PPAN ID2 ARPP19 CTNND1 SLC49A3 WFDC5 UBE4A MFSD1 THEMIS2 CD72 SLC6A12 GALNT1 ANGPTL2 FFAR2 MSX1 TSGA13 KAZALD1 CIMAP1C SYDE1 PF4V1 CELSR1 PSTK FAM181A SPOCK2 NINJ2 HEYL IGLL1 VHL KIF24 SAA2 MEOX1 NCF1 CXCR6 RNF220 KRT17 TMEM42 FHL5 HSPA12B ASRGL1 TM4SF4 CD3G TP63 UNC93A PDCD1 DLGAP5 MRPL55 CD33 CSNK1E DNASE1L2 FGR OR2B6 TSPAN18 ACVR1 CD1B SLA2 NACC2 DEPP1 GNRH2 IL33R ZBTB32 SAA1 DIP2C SLC25A10 CSRNP2 SLAMF1 AUNIP ADSS1 S100A8 CLEC4G DPP4 GCC1 NCF4 SHANK2 BTN2A1 TIMP4 MED13L DEFB129 MS4A3 YTHDF1 CHRNA5 TRAPPC1 GDPD5 SYNDIG1 GNB5 CEACAM4 MBTD1 ICAM2 PTPN18 TMOD3 MPG CD27 CST7 ITIH4 ABCC2 UBTD1 TMTC4 NR1H3 PPP1R9A ANGPT4 MAP3K5 FERMT1 CTSW GNMT CAPN9 PHLDB3 PTPRE NOTCH4 KRT16 SH3TC1 GPR55 POGLUT1 SPATA7 PPP6C TEX101 CLCN1 SYT2 CPNE6 SP6 HPR MMP14 MAPK13 LYST PTGDS RAD9B TBC1D5 ARSA HSD3B7 GAB1 CNGA1 SLC27A3 IL36R GIMAP4 NDUFAF2 REEP6 APC FCAR CAB39L ARPP21 CXCL17 AHSP SERPINI1 CHD1L AP1G2 CPD CETP CASP8 RGS17 TNFRSF17 SCNN1D BPIFA1 GNLY HBEGF INPP5J OSTN CCL8 MYO1F SH2D3A APBA3 TCN1 TBP STAB1 CCDC78 RALGDS WIF1 CCL19 PRG2 CD3D TSGA10 ZNF574 RBAK

Column: 13148_2015_112_MOESM3_ESM.xlsx-Suppl_Table_Venn_subgroups-Unnamed_25
Genes (87): ELMO3 ANKMY1 HSPA2 AK1 SYNE2 SUMO3 PLXDC1 DIO2 FOXL1 CENPH TNFRSF4 CTHRC1 FGFR1 TSC1 STRADA C19orf33 NNAT KCNMB2 CRIPTO RFPL3 NTS TAAR5 UCK1 CYB5R3 RNF126 FKBP11 SNN ZPBP2 PPEF2 SEC61G PDCD6IP TNFAIP8 SNTB1 PWP1 RBFA PLAAT5 TRIM74 ANGPTL6 KLF17 SUN5 CNGB1 KLHL40 CCDC80 SLC15A4 FSTL3 NAGPA EIF4E NDUFAF1 PPT2 SOFU1 CSPG5 CFAP46 KCNK10 CSAD BRDT ZBED2 JAK2 SEPTIN10 CENPQ BPIFC SLC7A11 SLC39A14 RAB34 HOXA5 CRISPLD2 ISM2 TIMM13 TSHR TMEM204 SH3BGR TMEM176B KRTAP13-1 GIMAP5 CCT6A USP10 RAB8A PODXL2 FSD1L CLTCL1 MLX RPS2 PTGFRN GNE XCL1 SPATC1 RTEL1 KIF12

Column: 13148_2015_112_MOESM3_ESM.xlsx-Suppl_Table_Venn_subgroups-Unnamed_26
Genes (27): PLXNB3 MAGT1 PRRG3 TCEAL4 RAB9A RENBP PNPLA4 EZHIP RNF113A GLRA2 MAGEA11 TMEM187 KLHL34 SLC25A5 LUZP4 CLCN5 NSDHL POU3F4 SMC1A AKAP14 ZNF185 AGTR2 DCX PABIR3 TMEM164 ALAS2 TCEAL3

Column: 13148_2015_112_MOESM3_ESM.xlsx-Suppl_Table_Venn_subgroups-Unnamed_27
Genes (49): GAPDHS IRF6 TRAPPC12 ITIH1 MPV17L CLN8 CFAP45 CLC CRYGD PALMD GNA11 ABCC4 CCL4 CGB2 NUP214 MOV10L1 EXOSC2 PPT2 BMS1 BRME1 PCDHB8 AIRE MYO16 HGF NLRP2 IL1A NTNG2 CHID1 TCL1B WDR45B L3MBTL1 ELP2 KRT7 CAPSL CNFN KCNA1 EPS8L1 TNNT1 SPACA1 NUP58 RBM46 CCL4L2 PIGZ FUT6 CPQ MYO1C PARP12 CDH9 SIRAL2

Column: 13148_2015_112_MOESM3_ESM.xlsx-Suppl_Table_Venn_subgroups-Unnamed_28
Genes (19): FTHL17 SLC25A43 NYX ARSD DMD DCAF12L1 ACTRT1 TMEM164 TIMP1 GDPD2 NDP TENM1 SYTL5 KLHL13 PNMA3 S100G MAGEA6 CD40LG UBA1

Column: 13148_2015_112_MOESM3_ESM.xlsx-Suppl_Table_Venn_subgroups-Unnamed_29
Genes (22): ARHGEF4 HENMT1 GSTM5 LIMD2 ZNF875 CARD14 DHRS4L2 ZFP37 ZNF681 CRX DMPK ELN EMC4 AKR7L ZNF232 ANKRA2 ADORA3 EXTL3 HLA-C OR10H2 CSTPP1 ZIM2

Column: 13148_2015_112_MOESM4_ESM.xlsx-Summary_Table_one_to_one_comp-T-M_Hypo
Genes (307): ALOX12 EPN3 HK2 ZNF22 CSTA CPM SEC31B CLEC12A ACYP2 STMN1 IFITM3 DYRK4 RPS6KC1 MRPL28 GPR21 AVP ZNF169 CD59 SLC37A1 SERPINF1 MPST PTPA MRGPRX3 CYP27B1 HCAR3 XAF1 LYAR PNPLA2 IPCEF1 GSG1 FFAR3 RABGEF1 APOA4 INPP5D F2RL2 SCMH1 SULT1C2 MYL9 LRRN4 P2RX1 LYPD3 PDE3B MAP3K14 STARD6 GABRR1 LCA5L KRT72 AQP9 LYZ SLC44A2 ART3 CSF3R GNS ZNF266 SLC19A1 DRC7 PRTN3 NAV1 SLC11A1 EPHA3 TRIM16 FOLR3 TP53I3 MST1 RNF14 PAXX B4GALT2 DOK3 CD244 ARMC2 BRCA2 FCGR2A ARID3A F12 KLC1 TSPAN16 SERPINA1 VSTM1 MARCHF1 EGFL7 CLEC9A DLK1 HIPK3 ADGRG3 DEFB1 ACP3 MAN2A2 SH3BP5 SIGLEC9 GPR25 TMEM102 FAR2 RAC3 PILRA GPLD1 XYLB PABPN1 PC NKG7 DNAH3 GRB7 SACK1A PREX1 GNPDA1 ADTRP KCNA3 CALML4 LRG1 TYROBP DDAH1 FCGRT CCIN NLRP3 RPL31 AZU1 HLA-DQB2 PRR3 LEP MACROH2A1 TNFRSF9 PARVG SACK1F ELOVL3 CLEC4C FCN1 CACYBP SERPINB10 MARCO ZNF541 NFE2 ZNF48 NDUFS2 VWCE MGMT TREM2 SLC22A12 LCE3A HCAR2 NOL3 NCOR2 MIA2 SGK2 POR SNORC PSMD5 LLGL2 TRIP6 IER2 HP EPCAM TATDN1 GCSAML PMEPA1 CDSN TIGD2 SLC75A1 NR1I2 TRPM6 CDH5 FERMT3 APOB ESRP2 ASGR2 ABHD16B RALGPS2 MRPS18C P2RY13 GHDC SPI1 LRP8 FUT7 DDX43 IFNGR2 CCL26 LGALS4 EPHA2 ANKRD13C CLCA2 ZNF710 KCNA6 SRD5A1 IL21R LAIR2 BTN1A1 MS4A6A KLHDC7B SLC7A8 VENTX C3orf18 SIGLEC5 GALNT3 ABTB1 AVIL TNFSF13B FBXL5 SLPI RSPH6A CYP2E1 HAL S100P POU3F1 CTIF QRFP S100A9 C5AR2 MCMDC2 LPO SLC23A1 HSPBP1 TFAP2E CTSG SLC45A1 GATAD2B KCNE1 FCGR3B FAM174C KLF1 CIDEB EPAS1 CBX7 GLRX2 BSN H2BC12L H1-0 HTRA4 TIGD5 BTBD6 ATP6V1E2 CD22 HPS4 DEFA1 SLC67A1 SERGEF GLT1D1 LGALSL SFTPD SRRT SLC22A3 H2AC14 SLC26A8 RPS6KA1 IL19 MPO FXYD1 NPR2 S1PR3 DYDC1 ZFYVE19 ZNF696 LCN2 SH3BP2 IL27 CD1D CLEC5A CYP7B1 ZNF454 EMILIN1 LRPAP1 RPUSD3 GPR84 P2RY2 CIZ1 ECRG4 H3C6 SLC43A3 PTPRJ ZNF124 DHODH ZFP41 FYB1 P2RY12 CASP6 KCNQ1 CEACAM3 LAIR1 HIVEP3 LMO2 AGXT CEACAM6 H4C13 KCTD12 ELANE RNASE3 PHB2 CBFA2T3 SPAG4 DOP1B PLCB2 TSPYL5 VAMP5 LTBR BABAM2 SOD3 FUT3 CST9L AMDHD1 AIF1 GP5 TRIP13 CEBPE RNPS1 MERTK STK31 VTN BRD4 RETN CAMP

Column: 13148_2015_112_MOESM4_ESM.xlsx-Summary_Table_one_to_one_comp-Unnamed_2
Genes (17): NOX1 NLGN3 SSR4 WAS RTL3 CFP CHM ATG4A AVPR2 NAA10 XPNPEP2 TLR8 CLDN2 KCND1 ITGB1BP2 RBBP7 BMX

Column: 13148_2015_112_MOESM4_ESM.xlsx-Summary_Table_one_to_one_comp-T-M_Hypo_2
Genes (28): VSTM1 SACK1A CLEC4C S100P CSGALNACT1 EVC2 DYRK4 SEPTIN9 PSG4 LGALSL SDS GNAS HIVEP3 HP KCNA6 DHODH FFAR3 DLK1 CRMP1 CDC42BPA CYP2E1 PSMD5 LRG1 PDE9A LAPTM5 ZNF7 MRPL28 CTSG

Column: 13148_2015_112_MOESM4_ESM.xlsx-Summary_Table_one_to_one_comp-Unnamed_6
Genes (5): PNMA5 MXRA5 BMX KCND1 XPNPEP2

Column: 13148_2015_112_MOESM4_ESM.xlsx-Summary_Table_one_to_one_comp-T-M_Hypo_3
Genes (15): OSCAR CACYBP LEP APOB SYNC NPR2 FIGNL1 KCNQ1 MEST TP53I3 ZNF541 H1-0 WT1 MGMT LYPD3

Column: 13148_2015_112_MOESM4_ESM.xlsx-Summary_Table_one_to_one_comp-Unnamed_8
Genes (7): XPNPEP2 NAA10 CHM AVPR2 WAS CFP ATG4A

Column: 13148_2015_112_MOESM4_ESM.xlsx-Summary_Table_one_to_one_comp-T-M_Hypo_5
Genes (11): LEP H1-0 TP53I3 SYNC DEFA1 KCNQ1 APOB WT1 MGMT SLC67A1 ENTR1

Column: 13148_2015_112_MOESM4_ESM.xlsx-Summary_Table_one_to_one_comp-T-M_Hyper_1
Genes (62): CLPS EVL OR10H3 GRAP2 LY9 ZNF562 KLK8 APBA2 FMOD CD4 TRIM69 GDF15 BOLL CFAP68 LY86 LAX1 CDK14 HSD17B14 SP140 LDHC CD7 OR10A4 MKNK2 GPR183 RUNX3 ACY3 CA6 CACNG4 MEST CALCA DNTT HCAR1 CD226 LTA4H TXK CALD1 ISOC2 MS4A1 LTA LPAR5 LDHAL6A PRF1 ICOS FGF7 ST6GALNAC1 SKAP1 BCL9L FASLG POU2AF1 DUSP2 IGK TNFRSF19 EDAR MAT1A GPR171 CLEC2D CD52 ITK ATP6V0A4 SIT1 GNGT2 LCK

Column: 13148_2015_112_MOESM4_ESM.xlsx-Summary_Table_one_to_one_comp-T-M_Hyper_3
Genes (12): ESR1 ZNF581 SLC9A2 SLC6A4 PPM1A DEFB123 MEST OSCAR CD300C ABLIM1 TNNI3 TRPC3

Column: 13148_2015_112_MOESM4_ESM.xlsx-Summary_Table_one_to_one_comp-T-M_Hyper_4
Genes (7): KHNYN DEFB123 RASAL1 LTA4H MRGPRX2 FGF7 HTR5A

Column: 13148_2015_112_MOESM4_ESM.xlsx-Summary_Table_one_to_one_comp-T-F_Hypo
Genes (18): SACK1A RPF2 CTSG DYRK4 CYP2E1 HP KCNA6 PSMD5 HIVEP3 LRG1 VSTM1 CLEC4C DLK1 DHODH MRPL28 S100P FFAR3 LGALSL

Column: 13148_2015_112_MOESM4_ESM.xlsx-Summary_Table_one_to_one_comp-Unnamed_26
Genes (8): PGRMC1 BMX GSPT2 XPNPEP2 CYSLTR1 ZXDA KCND1 SMARCA1

Column: 13148_2015_112_MOESM4_ESM.xlsx-Summary_Table_one_to_one_comp-T-F_Hypo_1
Genes (26): SMPD3 CCDC177 MGMT APOB NUS1 EIF2B3 H1-0 SEMA3B BHMT2 UHMK1 PRSS41 TP53I3 LEP TLE1 LYPD3 HNRNPF GLUD1 NPR2 SYCP1 CTBP1 CACYBP PPP4R2 KCNQ1 FLVCR2 HMGN1 ZNF541

Column: 13148_2015_112_MOESM4_ESM.xlsx-Summary_Table_one_to_one_comp-Unnamed_28
Genes (292): IGBP1 EGFL6 EOLA1 TBX22 IL13RA1 HPRT1 GPC4 LAGE3 ATG4A ARAF MAGED1 MAGEE1 SYTL4 L1CAM SLC9A6 UTP14A PHKA1 PHF6 PCYT1B BEX3 CETN2 GABRE XK MID1IP1 ELK1 FAM120C WWC3 NR0B1 CFP CHM KLHL34 LAMP2 PGK1 MAGEH1 PLP2 APEX2 PDK3 RBM10 EMD WDR44 GPR173 ALG13 IDH3G ZNF280C TSPAN7 AIFM1 ATP7A FAM3A LANCL3 AVPR2 MAGEE2 ATRX ARMCX3 TRMT2B NKAP RPL39 OTUD5 HSD17B10 NKRF PBDC1 PHF8 CHST7 ATP6AP2 ARHGAP4 EDA CCDC22 F8A1 ARMCX1 ESX1 DNASE1L1 RAP2C UXT ARHGAP6 RPGR MSL3 SNX12 RTL8C MBTPS2 GLUD2 PLXNA3 MCTS1 FAM50A PRPS2 SASH3 MSN SRPK3 CENPI UBQLN2 TFE3 SLC7A3 ZNF41 CSTF2 SYN1 CD99L2 PDHA1 HDAC8 PIM2 DACH2 SOX3 MAGED2 POLA1 UPF3B EOLA2 DKC1 RPL36A COX7B PRAF2 CLIC2 ABCB7 XIAP SLITRK4 RAB33A ZCCHC12 WAS SCML1 TMEM47 IGSF1 GK TCEAL2 PCSK1N SH3KBP1 ATP6AP1 ZDHHC15 GPRASP3 GPC3 MPP1 CDK16 TSC22D3 AMOT RPS6KA3 KRABD4 PHKA2 SLC10A3 DRP2 SRPX UPRT BEX2 ARMCX5 USP51 TMEM35A MTMR1 RBM3 GSPT2 TASL KIF4A MTMR8 IL1RAPL1 NONO TMEM185A G6PD SLC9A7 MOSPD2 RLIM FAM156A WDR45 MECP2 PQBP1 FRMPD4 AFF2 NDUFA1 ELF4 STAG2 FGD1 PRDX4 XPNPEP2 CCNQ UBE2A TRO JADE3 CDKL5 ARMCX2 MMGT1 RAB9B IDS YIPF6 ITM2A DNAAF6 NAA10 MTCP1 FUNDC2 ARHGEF9 IRAK1 GNL3L ERAS RBMX2 GLA TLR7 SLITRK2 REPS2 MOSPD1 WDR13 ARX NHS HTATSF1 SH3BGRL LONRF3 NDUFB11 GRIA3 HMGN5 TAF1 CDX4 ARMCX6 FOXO4 SMS GABRQ MAGED4 PRICKLE3 GABRA3 ARMCX4 C1GALT1C1 NAP1L2 GPR101 CHRDL1 ACSL4 BRCC3 BGN PIGA AMMECR1 TSPYL2 ZMYM3 FHL1 RBMX IL1RAPL2 TCEAL8 BCORL1 MTM1 TMEM255A MID2 STARD8 TMLHE ZNF711 SLC25A14 CXorf38 CASK GPRASP2 TCEAL1 ZBTB33 ENOX2 DLG3 HDAC6 PDZD4 ZC4H2 TMSB4X SEPTIN9 XKRX CLCN4 PNCK UBL4A PAK3 DYNLT3 BEX1 MAOA RRAGB ZIC3 LAS1L ZNF449 PIN4 STEEP1 SMARCA1 IRS4 USP11 CNKSR2 ABCD1 EFNB1 LDOC1 OCRL RP2 SCML2 WNK3 HMGB3 FTSJ1 SLC35A2 MED12 SYP VBP1 BRWD3 SUV39H1 PORCN SLC16A2 OPHN1 KLF8 PGRMC1 RAB39B FLNA RPL10 GAB3 PSMD10 FMR1 ZXDA EBP MORF4L2 TIMM8A
